Source: Rummagene, which extracts columns of genes from supplementary tables. Genes are given as human symbols even where the study used another organism, and not in the table's order.

Genes (10): CAMK4, CHEK1, DAPK1, FGFR1, IRAK4, JAK3, LCK, MAPKAPK2, MINK1, SYK
Column: pnas.202310522.nxml--IC_1
Caption: kinases spanning seven kinase families (SI Appendix, Fig. S9) using a luciferase-dependent ADP-detection assay (**Table 1**)  Kinase selectivity of 1 and staurosporineFGFR1JAK3LCKSYKMINK1PAK1/CDC42IRAK4TAK1-TAB1GSK3βp38αAMPK α1/β1/γ2CAMK4CHK1DAPK1MAPKAPK2

Paper: PMC10691236
